Source: Rummagene, which extracts columns of genes from supplementary tables. Genes are given as human symbols even where the study used another organism, and not in the table's order.

Genes (2404): IQCN, TNFRSF10B, GIPR, ENPP2, FEZ2, SLC31A2, ATP13A2, CLASP2, P2RY13, PLBD2, TMEM141, DENND1A, ZNF644, XCR1, TCF4, TFEC, MAP7, PILRA, DNMBP, RALGPS2, ARHGAP15, TIPARP, ARHGEF12, KPTN, TBC1D32, MKLN1, SLC3A2, TCP11L1, CEP162, CFAP44, NLN, NDST2, NLRC4, BMP2K, CARHSP1, SLC17A9, HHAT, TSPAN31, ANKRD23, NLRC5, IDH3A, HDX, GBP1, METTL15, RPS6KA5, ANPEP, OSBPL3, DCAF6, FBXO16, KCNH8, AMDHD2, MFSD12, MAP1A, TMEM263, ACP3, YPEL1, ZNF608, HS6ST1, LAIR1, LILRA1, CDC42EP3, MLKL, LILRB4, IER5L, MT-ND6, NETO2, CSF3R, PRKAG2, ABI2, ZMAT1, RHEX, ITPR2, EXT1, CA2, NECTIN2, DBF4B, FAM227B, LGALS2, TNRC6C, SDK1, UTRN, CD5, SCT, TMEM164, C1orf54, SECTM1, RIN3, CADM4, SEC61G, IGSF6, LANCL1, SINHCAF, DAGLB, AKAP6, PTPRS, SLC67A2, ZNF385A, NAP1L1, PPP1R14B, EMILIN2, PDIA5, SLC19A1, CSRP1, AKAP19, DGKG, AP3M2, TESC, PDE8A, CUL4B, ZFYVE28, SLC35F2, AMIGO2, STAMBPL1, AGAP3, KCNE3, ENTPD7, COL23A1, CUX2, DDIT4, ARRDC4, EDRF1, TTC14, STOX1, H1-5, TSPO, PTAFR, PALD1, IL3RA, OFD1, RNF220, BCKDHB, GNB5, PCMTD1, ATP1A1, GLT8D1, BACH2, ORAI1, DSN1, MZB1, CDKN1A, SLC4A5, NIN, RBM47, AXL, PACSIN1, CD38, MME, FAM13A, ARID2, TIAM1, MDC1, ICAM3, CD226, IER3, SCARA5, SSR4, TMEM132B, RAB29, RHOC, CCDC18, SH3RF3, CARM1, MCF2L2, HLA-DPA1, CSGALNACT1, ALDH7A1, HERPUD1, SND1, HIBCH, SKI, MTMR1, GTF2IRD2, CYP46A1, TBCC, IRF2BP2, MAP3K3, ANKRD50, KLHL6, NUBPL, NME8, VDR, SLC38A1, RHOH, NR3C2, ZFYVE26, GBP3, CDK2AP1, MDFIC, CD86, MTSS2, CNP, PTPRM, RELL1, CEBPD, PLAAT4, RAB7B, TBC1D2, BLVRA, ENDOD1, TVP23C, CDH1, HAMP, MTHFD1L, HAVCR2, CDC42BPB, SLC31A1, PIAS3, ACVR2A, GMPR, RAB8B, MRNIP, TAP2, RAB30, SEPTIN9, PTK7, RERE, SYVN1, ADISSP, ZDHHC23, GAPT, SIGLEC10, CTNS, ADGRL1, CYP2E1, IRF2BPL, PHC2, B4GALT4, ANTXR2, FZD1, ST14, PHACTR2, PLEKHD1, PAM, RMDN3, CCDC159, RAB20, UBASH3B, TACC1, COTL1, RNF121, PATJ, MLLT1, SP140, STS, GUCY1A1, GALNT3, NRROS, ZNF707, RGS7, GPR39, KIAA0040, TASP1, QSOX1, TM9SF2, PHEX, TENM4, SAV1, PRAG1, FRY, MOB3B, GALNT2, FOS, SIRPB2, ARL15, ARRDC5, CARD16, NAIP, MROH8, SAP30, FLVCR2, BAHCC1, SGK1, FAM81A, MSRB3, ABCA5, ABCC5, GLT1D1, ARPIN, RFLNB, SLC36A1, CDKN2D, AACS, ANKRD28, SP140L, PKIG, HACD2, COMMD10, ANKRD36C, TREM1, HAAO, BEND5, PTGIR, ADGRG5, P2RY10, SNRNP25, PHF3, CXCL16, SEMA3C, RNF217, TNFAIP2, L3MBTL4, ZNF175, CASP4, GSDMB, ETS2, PLB1, RNASE2, GAS7, ZNF791, RIC1, PRADC1, OAS3, CD93, USP46, IGF2R, BATF3, FAM169A, SOX4, ZDHHC21, ITSN1, TSPAN15, SORT1, MREG, STMN1, ANKDD1A, LPAR5, CDKN2C, INPP1, TEX14, CD79A, SRD5A3, CD4, COL9A2, CYBRD1, DOCK4, SEPTIN6, ARHGAP21, CD1C, CCDC122, ITGAM, BTAF1, TLR2, KIAA1958, ZNF706, ATP10A, PPFIBP2, SLCO3A1, APOL3, SEC61B, PTCRA, ZDHHC13, IQSEC1, PPM1H, JPT1, FAM221B, MAN1A1, PSTPIP2, FUZ, AHNAK, S100PBP, ATF7IP, WASF1, NLRP3, RORA, C2CD2, BTG3, ENPP3, PTGDS, PLAC8, UNC93B1, DRAP1, ZNF521, CNR2, TDRD3, ADGRE2, DNAJC1, WWOX, LRP1B, MINDY4B, ARHGEF10L, RASSF8, TSPAN13, SYTL3, SULF2, UPP1, STRBP, ATXN1, DCPS, SGMS2, LRRC69, NID1, CKS2, ERP27, MAP9, STARD8, UTS2, TPD52, CMTM4, MYO18A, ZBTB33, RBPJ, ST6GALNAC6, SLC2A4RG, CPD, RNASE6, UTY, AGO4, KLF2, SNX27, MYO1E, MED26, XYLT1, EPHA2, PRAM1, BTLA, ENC1, CPED1, ZBTB10, VMP1, MYEF2, CEBPA, AKT3, TMEM191B, ANKRD11, POLB, SENP6, FLT3, TCTA, IGFLR1, PLCL1, CUX1, TRIP6, ZNF587B, DAAM1, MYO9A, ENPP4, KCTD17, ENTPD1, RASAL2, SHTN1, MAGI3, SPTBN1, PLCB4, FNIP2, SNTB1, MAP3K1, HSPA6, CD7, PMEPA1, CSTA, TENT5C, IFNAR1, PRKCE, KCND3, SSBP3, PCNX1, OSBPL1A, SPCS3, LRCH3, GIMAP8, CIRBP, EIF4A3, CBX4, CEP112, NEDD4L, CD2AP, IDO2, RAMP1, ATP8B2, AFF3, RCBTB2, KDM1B, TANC1, LRP5, TLR4, AGAP9, ZMYM2, LSM6, KCNK17, SLC35E3, ELMO2, LRRC36, HK1, SEC61A2, NIPAL2, NBEA, XAF1, REXO2, CD68, CAST, EPB41L3, ST7, SOX12, DMXL1, CD164, CEP128, ZNF438, SMIM5, SLC2A8, DNAH1, ENO4, EHD4, CD300LB, SIGLEC1, FHL3, DHRS7, SNX3, PDLIM5, TBPL1, NME4, EML4, SCARB1, PMM2, PHLPP2, HDAC4, GNAQ, AZIN2, CD244, RAB33A, TBC1D14, SIGLEC7, KPNA5, FCHSD2, CD33, PI4KA, ANKRD17, BDH1, LRRC1, NTHL1, MRPS6, ANO10, ITGAL, KCNN4, ZBTB46, UMAD1, PLP2, ADPGK, RXRA, NOTCH4, RIMS3, TPST2, ASRGL1, FOXO1, MYADM, HS3ST3B1, SMIM3, TNFSF12, CMKLR1, STT3A, AVEN, CYTH1, ANXA1, RHBDF2, RASD1, UGGT2, CTNNAL1, RPA1, DDB2, LRP1, RASGRP4, STAT5B, CYSLTR1, TRIM22, EPS8, ZNF532, TGFBR3, PPM1F, RNF5, ZNF813, NFAT5, PLXND1, FAM221A, SLC2A13, FBXL5, ERLN, NR4A2, CENPV, PRR7, AR, STON2, HOXB2, MRPL18, CEP120, FLNB, ETS1, RDH13, TMEM238, LEMD3, HLA-DQB1, TRPT1, CBFA2T3, COBLL1, CHAF1A, RMDN2, CEP126, NUCB2, ARHGEF40, GUK1, CCDC106, MZT2A, RABGAP1, CACNA2D3, H2AC16, P3H2, DAB1, HRH2, S100Z, UCP2, GABARAPL1, SEPTIN1, CHPF, FKBP2, PARVB, MED12L, ATXN7L1, NEK8, GPRIN3, ADAP1, GLG1, SMYD4, RAPH1, HLA-DQA2, TUBG1, TXK, TMED9, PDCD4, TP53I3, TM7SF2, TLK1, VAV3, CNTROB, PDLIM7, TSPYL2, ATP1B1, ARPP21, FBXL13, GLTP, KANK1, JCHAIN, TMEM71, CCDC191, TCEAL9, BCL6, APBA1, PRELID2, STOM, TRRAP, GAPDH, IRF7, PTK2B, GCLC, RGS10, FAM20C, TLR5, CALHM6, GFOD1, CLEC10A, PAK1, PEX5, CRYL1, EXOC4, S100A10, KAT2B, DAXX, SEPHS1, THRB, ARFIP1, S100A8, SIPA1L1, DAB2, NECTIN1, IFIT2, DENND3, GGH, USF3, PMP22, SMAD1, CRYM, BIK, TST, HPCAL1, ASCL2, FIP1L1, PHYHD1, METTL8, TEX2, RTN1, FHIP1A, ZNF852, EFNB1, AHR, PTGS1, CRIM1, WDR19, PCNX4, KTI12, IL1B, SLC25A42, DAPK2, B3GNT7, PPM1K, SNX22, SEMA4B, PITPNC1, JAKMIP2, TRAM1, KMO, ORMDL3, CLSTN2, CYB5R3, NOD2, JADE3, RETN, STARD4, C2orf81, ZNF10, FLNA, NIBAN3, LDLRAD2, CEP97, BCL11A, BCL2L1, PARP3, STK32B, SLC35E2B, IGF2BP2, DENND1B, GPR157, TBC1D19, MMP23B, UNC119, ITPR1, ITGAE, CIB1, MARCHF9, LRMDA, CD83, C9, LILRA4, EGLN2, SLC7A11, SLC15A4, USP3, ITGAX, SWAP70, CASP1, MMP25, DENND5B, CLCN5, RHOB, HERC5, ARMH1, HSPBP1, LMNB2, SAP130, NFATC2, LMO7, ARRB1, TUBA4A, SERPINF1, APP, HS3ST1, ACTA2, DTWD2, DAG1, C11orf65, CYTH3, PAIP2B, LRGUK, FAM241A, IQCE, ACTN1, SPMIP4, LY9, TTC24, NFIC, FKBP14, PTCD2, HSP90B1, THEM4, MAPKAPK2, NUDT17, RAB15, FECH, RCL1, TNFRSF17, BIRC6, PDCD2L, CAPN15, PAWR, SORL1, CHST15, NBPF19, ZNF711, SYCE1L, SNX8, TTC39C, ZNF107, EGLN3, FGL2, COL26A1, PIP5K1B, RASGRP3, DUSP6, CCDC7, LRRCC1, NR3C1, STX7, NCOA1, CREB5, WDR70, PXDNL, TESPA1, SPIB, PLAUR, CHD9, DENND4A, CCDC146, SLC33A1, SMARCD3, F13A1, CLMB, MGAT4A, CLEC9A, RAVER2, SCAMP5, ALOX5, GABBR1, ALG1L2, KCTD15, CRADD, TLR8, KLF6, PCYOX1, MIPEP, MYO7B, NR4A1, EXOC6B, SIGLEC14, CSNK1G3, ARHGAP26, SH2D3C, BLNK, TATDN3, TIMP1, ADORA2B, TXNDC5, PRDX2, CD320, EIF4EBP3, MAP3K2, PLK3, FOXN3, TUBB6, PARP15, MITF, RAP1GDS1, VPS45, TMEM273, TNNI2, STAG1, LTC4S, APBB2, PRKCB, SPOCK2, FAM135A, IL15, GRAMD1B, LRRC25, SLC8A1, MIIP, PRIM2, CFAP410, TLR10, IFNAR2, SEC11C, HDHD3, MAST2, SLC15A2, MALRD1, ZRANB3, TRAF5, ARID1B, TXN, DYRK3, CEMIP2, KIT, AGBL3, KDM4B, SLC11A1, PYGL, VEGFA, ATP2B1, ZSCAN16, CRLF3, OGT, SRGAP3, TET1, IFI6, NLRP12, CCNYL1, SVIL, SCMH1, TBC1D12, RASSF4, YLPM1, SMC6, PTPRJ, MT2A, TULP4, DDX6, GGT7, ZNF366, CPEB2, PLOD3, CAMKK2, CFD, KLF8, GPM6B, TRIP10, IL1RN, CD81, COPG2, IL6R, PIK3R6, VASH1, ENOSF1, TBXAS1, AKR7A2, CHML, FHL1, CCDC14, NMNAT3, CD1D, LPCAT2, TMEM53, SCARF1, N4BP2L1, LACTB, RPP25, ZBTB20, TNFRSF21, STAP1, MCOLN2, C1orf162, B3GNT5, ITGB7, CES1, MILR1, DTX4, NRP1, PITPNM1, ME3, GPX7, TMIGD2, GASK1B, LBH, ANKH, GSE1, NIPA1, BCL2A1, PGM3, GIMAP1, MYO15B, CDK13, EPHB1, DUSP5, FAM151B, GSAP, ARSG, NOXA1, APEX1, SCML2, PLBD1, CD101, KLF11, KLHL33, BTBD3, CRACR2A, KIF3B, CYFIP1, HIGD1A, MIF4GD, PADI4, AIG1, ZNF395, CENPA, SH3D19, AIRIM, FRMD4B, SLCO5A1, ZNF682, PDE3B, CHD7, MYO1D, TMEM38B, FBXO31, SPON2, SIRPA, CST3, DTX2, KIF13A, LATS2, ALG2, EEIG1, PIK3AP1, MGAT5, SLC1A4, BLVRB, NUP160, SIGIRR, IFIH1, GRK6, SEZ6L, ELL, CD14, TLR3, KCNQ5, CHST2, POLE, NCF4, GPR183, CCDC152, CD36, MCC, FANCC, FUT7, RAB11FIP4, ARHGAP17, TMEM14A, ACOT11, LY86, SLC35F1, RICTOR, KCNA5, ZDHHC1, LTB, TGM2, GAB1, NPC2, PPCDC, RABL2A, HEATR5A, RMC1, ADGRG6, PAIP1, TSPAN4, SGSM3, ST6GALNAC4, RNF19A, BASP1, ABI1, RBMS3, SPATS2L, DNAJB9, USP24, HMOX1, CD163, FAM107B, STK39, CFP, STX3, SLC12A2, LY6E, FAR2, ARHGAP10, ASAP2, BTG2, ARID3A, DISC1, GUCY2D, FUBP1, ZNF589, MYBL2, GEN1, RGS16, GFRA2, CSRP2, SLC9C2, MEX3C, TOX, MSANTD3, TMX4, BAIAP2L1, PKIB, FBLN2, TTC7A, SDK2, ACRBP, PCYOX1L, NUS1, SCARB2, KLRG1, CNFN, ID2, ZBED3, COBL, MRAS, INSL6, ST18, E2F5, PLXNC1, LILRB2, GNAI1, ZNF595, CFAP20, ATP11A, TOGARAM2, COL24A1, RAB31, PSD3, UHRF1, ADAM22, SCLT1, PNOC, CHRM5, CMPK2, CPEB3, PLEK, UBE2W, MNDA, MAML2, ST3GAL4, CYSLTR2, VASN, SDF2L1, FZD3, ADCY3, SLC22A15, EPB41L2, FRAT1, KCTD12, GPM6A, ELOF1, RAB40B, CD58, FCN1, CCR2, GSTM4, GRINA, CERS4, GK, ACSL5, GBP4, XBP1, ASIP, TANC2, SLC29A1, PARP10, LILRA5, IGFBP7, SLC9A7, COMTD1, DNASE2, ALMS1, NBEAL2, HLA-DPB1, PHB1, DIS3L2, ARHGEF11, SYS1, ADAM28, SLC39A7, HLA-DRB5, TNFRSF10D, VIPR2, MYOM1, BCL2, CTNND2, KIF20B, ZFHX3, NLRP1, SCIMP, MAST3, TSPOAP1, BACH1, SLC24A4, IQGAP2, FAH, ZCCHC7, KSR1, PRMT7, SHD, PARP14, SPATS2, KCNK1, TMEM97, PLPP1, LST1, USP40, DSTN, RUNX2, SIGLEC9, PPARA, ZNF888, SMG7, SLC25A25, TP53I13, DHRS3, PDLIM1, INTS6, PER1, APLF, ANO5, FOSB, CCDC138, TRAF1, PPP3CC, AGPS, WDPCP, TOP6BL, HMGA1, ATP8B4, SEMA6A, GAMT, NFE2L3, SIDT1, PTK2, STX11, SH3KBP1, FCGR2A, PELI2, CAMK1D, TLE4, BSPRY, FCRL5, CDRT4, MRC2, C10orf105, CCDC50, TSEN54, STAT4, SIRPB1, CEP290, CLIC3, HACE1, ENPP1, JUNB, SLC37A2, SCN9A, RGS3, OBSCN, USP15, CCSER1, TMEM35B, C1orf21, FCHO2, TTPAL, KIZ, LYST, YPEL2, BLK, PAXX, CLEC7A, LILRA2, SEPTIN3, SULT1B1, LYN, AEBP1, SLFN5, RFX3, ACSL1, ADAM19, SEPHS2, KATNAL1, FNBP1, IKZF2, MPP7, TSPAN3, SLFN12, TRERF1, TBC1D4, ABCA2, RBPMS, TUBB, SSBP2, LRRC26, CD44, PLS3, ITGA5, PLD3, CPLANE1, IKZF1, PDS5A, NT5DC2, HNMT, MCM6, ATM, ZNF500, IL13RA1, FIRRM, PDZRN3, MANF, MATK, TMCC1, RIGI, IGF1R, USP9Y, POMGNT1, NAAA, MT-ND5, UBE2E2, ASAP1, CDKL5, DACH1, CFAP68, EVA1B, MAP4K4, BRCA2, MTCL1, FAAH, LIME1, PLEKHM3, CAMK2D, C11orf21, NCKAP5, AP3S1, CAMP, PKP2, PPP2R5C, ZEB1, OSCAR, ZNF506, MPZL3, TOR4A, SRPX, SRP14, TSPAN2, CST7, ZDHHC17, TRMT11, GNG11, VPS13A, ADGRB3, TCF3, PIK3CD, TTC39A, CLIP2, PDE4DIP, PDXP, SAMD4A, CPNE8, SLC25A37, ETV6, NLRP7, SEL1L3, DDX60, INPP5A, FAM177B, PRKCA, IRS2, COL8A2, EEIG2, DST, CCDC69, IFNLR1, DOCK5, NTAN1, ADAP2, LIMD1, METRNL, ACSS2, DNM2, KCNK6, SLC7A7, PARM1, SLA2, EEF2KMT, SLC8B1, CHST11, TTC28, CSF2RB, PCDH9, CA5B, TM6SF1, NRG1, KCNMB4, CYP2S1, EIF2AK3, MNAT1, RASGRP1, C12orf57, DTNBP1, DUSP18, CX3CR1, RNF8, SLC25A46, DNAJC9, RABAC1, DOCK2, DPP4, KCNG2, AFDN, CPPED1, PLXNA4, DCK, CD109, ANKRD36B, PCM1, HK2, IMMP2L, MEGF9, PAPSS1, ITPRIPL2, RNF149, COLGALT1, MARCHF2, ZNF823, RAB32, MTMR2, CD300E, ALOX5AP, TRANK1, TMEM106B, HLTF, SCCPDH, TMCO4, PIK3CA, SLC35D4, BST1, CEBPB, GRK5, RNF24, PDP1, FAM43A, DPYD, CAMK2G, GAB2, LHFPL6, SFMBT2, CGAS, CDYL2, SLC2A11, CTSC, SLC39A6, ATP8A1, PCGF1, PAFAH2, CORO1C, GLUL, MTERF2, EAF1, EPDR1, SDHAF3, ATP2B4, SELPLG, PTMS, RAB37, PPIF, RAB3IP, PTPN2, BATF, CALCRL, CARD11, PLK2, UVRAG, TMEM63A, SPECC1, ZNF215, HOMER2, OGFRL1, ZNF804A, GLCCI1, ERN1, TGIF1, DPH6, VASH2, GTF2IRD2B, MAFK, GSK3B, PLEKHO2, GPAT3, ADCY9, PPP1R12B, ASGR1, GARNL3, CEACAM21, SEMA4D, TRPM2, MEFV, CD1E, LIPA, SPNS1, LAMP1, GATAD2B, THUMPD2, GGA2, TNFRSF1B, CCS, TRPS1, XXYLT1, CCDC170, JDP2, CRIP1, FNDC3B, CADM1, IFI30, CYP4V2, MINDY1, MAML3, FUT8, FAABTP, KLHL27, RPH3AL, NMB, ACP6, ENHO, AGPAT4, TBL1XR1, NHSL1, BIN1, RASA3, PBXIP1, TPPP3, HIPK3, CKS1B, CBX6, OPHN1, APOL1, SLC2A3, EXOC6, SOAT1, WNT2B, KHDRBS2, NFIA, PLD4, LRP8, APOL2, TASL, MAP3K20, TPRG1L, SHQ1, ARRB2, TRAF3, CCR3, BNIP3L, LTK, EIF1AY, MROH9, LMNA, CYTH4, CEP78, RNASEL, CXCR2, PPP1R16B, EIF4E3, ZNF556, NMRK1, MAGEH1, CHST13, MTF1, ARK2N, PCSK5, ADAM8, TNRC6B, C19orf81, ARAP2, SPTLC2, PCNX2, SLC16A6, TMTC2, SPRED2, PLEKHA6, RAB3D, ZNF736, VIPR1, DSTYK, RAD18, CYYR1, CHSY1, TARBP1, USF2, ZC2HC1A, PPM1J, FUCA1, MFHAS1, SESTD1, PGAP1, SNRPN, ABCB4, MPST, RBL1, ANXA2, NCEH1, PARD6B, TMEM154, IFT20, DRAM1, TUSC2, USP53, PPIB, IFITM2, SERPINA1, DDHD1, CRPPA, VEZF1, EFCAB7, FYCO1, NHSL2, ZNF292, LCNL1, NFE2, ATG101, NLRX1, STING1, TTC8, CCND3, MYC, CXCR3, APOC1, RBMS2, FAS, SYCP2L, IFI27L1, PRXL2A, TMEM131L, ILRUN, LTA4H, GPBAR1, DCTPP1, MICAL2, EVL, HELLS, FARS2, ADA, FCGRT, AHI1, CXXC5, PADI2, RASGEF1B, PXYLP1, GLIPR2, FAM117A, NFX1, CD40, UST, FRMD4A, GPD2, NAALADL2, PRR5L, ITFG1, L3MBTL3, NOL4L, SLC4A3, LDLRAP1, ADORA1, P2RY12, NIBAN1, CPNE3, SAMD12, SMPDL3B, IGSF10, SMO, GIMAP7, KYNU, IL1RAP, ASPNAT, CCDC186, FANCM, TMEM8B, SNX9, MS4A7, ANK3, APLP2, GPRC5C, NDRG2, USP11, RAD51AP1, MXI1, PHC3, LLGL2, ARHGEF3, MSL2, TCEA3, KLHL13, DAPK1, SH3RF2, VPS13D, GMPPB, MRC1, CPM, GPR146, ACER3, CLMN, CBLB, NEGR1, IL18, HSPBAP1, ANKRD36, QTMAN, ABI3, GPATCH11, QDPR, CD59, MTURN, IRAK3, TP53I11, REPS1, MARCKS, ST3GAL5, NEMP1, INPP4A, RPGR, SLC2A1, UTF1, SLC12A3, BMERB1, NAV1, NLRP2, APBB1IP, TNFSF15, OVOL2, GRIP1, AEN, TMEM129, CRY2, FKBP1B, SCAI, SYT11, TRIO, DEPTOR, DCBLD2, MPP3, BEND6, PLCD1, PPT1, CHAMP1, RECQL5, DNASE1L3, TBX19, EXD2, TEC, FCGR2B, CPVL, IRF8, RUBCNL, CCR6, ARL5C, FGR, CD200R1, SLC44A2, ACSL3, ABCD2, LRRC8C, AFG1L, TMEM107, AOAH, CYFIP2, CHD2, MORN1, DYRK4, TBC1D10A, SUSD1, TMSB4X, C19orf38, CLCN4, NUDT16L1, MTSS1, JHY, SLC38A6, HLX, AMN1, CTTNBP2NL, CUEDC1, IVNS1ABP, PSMB9, LY75, LILRB3, HTR7, ARHGAP22, PELI1, ANKAR, CAPN2, SLC35A3, GNG7, PXMP2, ENOX1, LIMCH1, ALG9, SEC23A, SCPEP1, CDYL, FNBP4, METTL25, DGAT2, PLVAP, KLF7, UPK3A, ARHGEF7, CCDC102B, MIB2, HIRIP3, STAT5A, RP2, CCDC126, USP34, SERINC5, WDFY4, DUSP1, SFT2D2, QPRT, NACC2, LDLRAD3, STX18, NBPF12, MS4A4E, IFT80, KIFAP3, GIMAP4, STXBP2, REPIN1, TPMT, RNF122, CLEC4A, GBP2, AGTPBP1, ATOSA, GZMB, MAP2K6, PDE4A, UBE2H, RYK, OCIAD2, OAT, ASCC1, PHACTR1, GAS2L3, RAB27A, TMOD2, SLFN11, BET1, ARHGAP12, LGALS1, SEMA5A, OPRM1, NRGN, PIGN, KCNK13, RUFY4, SRI, TMEM39A, CC2D2B, PKP4, MGLL, WDFY1, RTTN, TNFRSF11A, ESR1, ALDH3B1, ZNRF1, ANKRD12, LGALS3, SUSD3, CERS6, RIOX2, NOTCH1, HYI, ST8SIA4, SLC7A5, PNMA1, DIPK1A, SLAMF8, RAB39A, SPIN3, MED13L, KIRREL3, FNDC3A, NGLY1, A1BG, STARD13, ABHD15, ITCH, LRRK2, SLC35E4, RGCC, SLC1A5, CREG1, SUPT3H, CLIC4, PROC, FOXP1, KIAA0513, IFI44, SNX30, OPN3, SH3RF1, RBM38, CLEC12A, IPMK, NR6A1, FRRS1, TAP1, SLC5A3, RIPOR1, ARMC5, MSR1, CD300LF, RHOU, QPCT, CTSH, PRH1, AKAP7, RDH14, NIBAN2, H2AC11, FMNL3, RREB1, MYL6B, COL9A3, WDR91, FANCD2, WDR49, ISG15, LHFPL2, CAMK1, ACAD11, KDM7A, KLHDC4, ERO1B, PPM1M, PGM2L1, FCRL6, LIMA1, ZDHHC14, ST6GALNAC3, LHPP, FBXO27, NT5C2, SIK3, TRAF4, UBE2J1, SBF1, PUS7, LPAR6, GPT2, MAN1C1, HLA-DRA, SBF2, MNMIP1, AFF1, FPR1, ULK2, KLHDC1, ERO1A, HERC6, UBXN11, C5orf34, PFKFB2, FOXRED2, CD300C, CTSV, GLS, MCUR1, KCTD19, ARHGAP18, CSKMT, SLC49A4, TET3, NADK, INKA2, BCL2L12, ADK, MEF2D, PPM1L, IPCEF1, SERPINB6, EEF2K, RETREG1, ZFAT, ALDH3A2, GFI1, CDK2AP2, ITM2C, SPATA13, ODC1, FBXW4, WWC2, AGPAT5, DOK1, PLAAT3, DDAH2, ZNF519, UBAC2, GNGT2, RFX2, PCTP, CLEC17A, BCAS4, SMPD3, TEP1, LDLRAD4, S100A4, DMXL2, AAK1, DYRK1B, SELENOS, GRAP2, ZDHHC4, SLC46A3, LONRF1, ABTB3, SPMIP2, GRHL1, FERRY3, SMOC1, FANCI, VPS37C, LILRB1, BCL2L11, NDRG1, SPDL1, ASPH, IDO1, IRAK2, NCOA2, SVIP, CFAP251, TACSTD2, FABP5, ASGR2, TJP2, SERPING1, CDC14A, LRRK1, VPS9D1, SSX2IP, SIGLEC6, ROR1, SLC22A23, ESR2, PDE7B, CD200, CIB2, TBC1D8, RINL, LAT2, SPICE1, ZNF503, DPPA4, GCNA, BCLAF3, GMCL1, CREB3L2, GLCE, OAF, MORC4, SLA, FGD6, SYNRG, SLC37A1, SNTA1, ABHD17B, CYBB, PAG1, DPEP2, S100A12, PDIA4, ST3GAL2, CCND1, AGPAT3, KDM5D, SLC66A1, JUP, CD22, RPS6KC1, NT5C3B, FAAH2, DDX60L, GSTCD, CLN8, PCCA, RPS6KA4, CFAP119, AKR1C3, MOGAT1, SCYL3, PPARGC1B, SRC, VEGFB, GYPC, SIT1, DOK2, ATP2A3, DMD, CSNK1E, SIRAL2, AGTRAP, FAM53B, CTSW, PPA1, H2AC17, SP4, SCML1, PLEKHA5, DTNA, CYP2U1, GCHFR, KANTR, AKAP1, ATAD5, FMNL2, SMARCB1, AFMID, MRTFB, SIVA1, ZNRF2, ANKIB1, MBOAT2, SENP2, CRELD2, HYOU1, JAZF1, PPY, CBL, PDE4B, TLE1, WNT10A, ERCC6L2, MACROH2A2, NDUFA9, MDN1, RHBDD1, SERPINF2, EMP1, PALM2AKAP2, PTPN12, NPC1, MAGED1, TSPAN33, DUSP10, SETD2, PARP9, ZC3H12C, RUBCN, LAMP5, FRYL, ACP5, PLCXD2, CDS1, TNFSF10, CLEC11A, SOX5, MMRN1, MYBPC2, GCH1, TNFSF13, TCEAL3, EPS8L2, VAC14, TRAPPC9, RRBP1, CCNJ, SAMSN1, HLA-DQA1, LMTK2, CYB561A3, EIF4ENIF1, THBD, BCL7A, SULT1A1, CLEC4C, SNCA, TMEM150A, P2RX7, TGFBR2, PCED1B, TLR7, PIGZ, RNF141, KRABD5, SLC1A3, SLC2A9, SYK, PIP5K1A, NINJ1, FASN, SLAMF7, TLR9, CDCA7L, CRYBG1, ROBO3, LAMC1, HIF1A, NCF2, CD52, SLC35F3, SERPINB9, EBPL, MYO1F, TTYH3, TBL1X, MDM4, CHN2, RPS6KA2, MYLK, AFG2A, ECE1, ATP11B, ASB2, HSPA13, AUTS2, NCF1, FGD4, ATF5, VAMP8, ENTPD4, AOPEP, PFKP, TNFRSF13C, BRWD1, ICOSLG, DERL3, PACS2, UBE2E3, FKBP11, ISOC2, NQO2, MAGEF1, IL1R2, NDUFAF1, HIVEP1, CD2, SPCS1, GPR160, HLA-DQB2, GPR174, ASB13, CLIC2, SPCS2, SETBP1, MCRIP2, BAG2, NFAM1, CUBN, ZNF827, CA8, PDE4D, DCLK2, LZTFL1, MEAK7, CASZ1, IL7, LYSMD2, PLCB2, YBX3, ARHGAP42, XYLB, ULK1, SLC9A9, B4GALT1, ATG7, MICAL3, LYRM4, GIMAP6, RUSC1, N4BP2, PAPSS2, EFHC2, KLF4, TCL1A, NCALD, SNX18, FNBP1L, DNAH11, KIF16B, UBR2, GSTP1, KLHL23, MPEG1, ANKRD33B, ARHGAP1, BPHL, EP400, DRD4, TUT4, NET1, UGCG, RNF11, ASAH1, TG, C12orf75, GRIK1, SLC18A2, ABCG1, TMEM268, PLCB1, MAP3K21, AGPAT1, RPL22L1, CCDC183, S100A9, ATP1A2, KCNK10, P2RX1, TCP11L2, DBN1, P2RY14, COL4A4, ABCC4, APOL6, HNRNPLL, PATZ1, NFIL3, USP6NL, IMPDH1, CARD9, IRF4, TSGA10, SMARCAL1, SLC40A1, ANXA4, FMN1, RAP1GAP2, CRIP3, MOXD1, GAS6, RUNX3, HLA-DOB, PTGER4, TMEM135, MARVELD1, MYB, FPGS, MOB1B, ABCC1, FBXW11, CCDC6, ADGRA3, DNMT3A, ICA1L, YPEL5, AIF1, PLXDC2, ZHX2, PBX3, RALGPS1, SLAIN1, ZMYND11, RAB38, PARK7, CSF1R, OTULINL, CCDC149, CPNE2, ZNF569, LACC1, IFITM3, FCER1A, TFPI, SPINT1, MTR, MRPL36, VCAN, MT1X, PAPLN, ANKRD53, MGST1, RASGEF1A, SLC20A1, RIN2, MTMR11, LMO2, PXN, KATNA1, PDK2, ZNF70, CORO7, NDST1, COG3, WDFY3, PMM1, ALDH5A1, CLNK, TIPE2, IKBKB, RABGAP1L, MEF2C, ODF2L, SFXN3, AIM2, PIK3CB, KDELR2, EPSTI1, DHTKD1, FHIP1B, CSTB, GCSAM, TPM2, PID1, LMAN1, FAM114A1, DHRS9, BEST1, MVB12B, MARCKSL1, PPP1R15A, MXD1, TENT5A, ZBP1, KCTD5, PPP1R14A, SLC16A1, ADAM15, OXCT1
Column: Table3.xlsx-Supp_Fig_7B_DEA_human_DC-Unnamed_6

Paper: PMC12606228 (part 12 of 13)
